Gene lists read by software from the paper's tables and supplementary files (Rummagene). Names were converted to human gene symbols, whatever the organism studied; row order is not kept.

Genes (29): NOP56, XRN2, DKC1, NUFIP1, XPO1, TGS1, SHQ1, PIH1D1, NOLC1, RPAP3, SSB, ZNHIT6, NOP10, GAR1, PHAX, RUVBL2, PARN, EXOSC10, AQR, NHP2, ZNHIT3, NOPCHAP1, FBL, NOP58, TENT4B, NAF1, WRAP53, RUVBL1, SNU13
Column: krnb-14-06-1243646.nxml--Protein_Vertebrate_Budding_yeast
Caption: proteins NOP56/ NOP58 and the methyltransferase FBL (also named Fibrillarin, or in yeast Nop1p; **Table 1**)  Core proteins of snoRNPs and factors involved in their biogenesisSNU13FBLNOP56NOP58NHP2DKC1GAR1NOP10HSP90RPAP3PIH1D1RUVBL1RUVBL2NUFIPZNHIT3ZNHIT6C12orf45NAF1SHQ1IBP160TGS1LaMTR4RRP6RRP47XRN2PAPD5PARNPHAXRanCRM1NOPP140CoilinSMNWDR79

Paper: PMC5519232
